Source: Rummagene, which extracts columns of genes from supplementary tables. Genes are given as human symbols even where the study used another organism, and not in the table's order.

Genes (10): APOA1, APOC1, C7, CFH, CHGB, DKK3, HPX, NRXN1, PTGDS, SOD1
Column: jpr-12-2875.nxml--Gene
Caption: C7 (C7), and hemopexin (HPX) were observed at lower levels in the patients (p-value<0.05, **Table 2**)  Proteins with significantly altered levels in neuropathic pain patientsAPOC1CHGBNRXN1APOA1DKK3SOD1CFHPTGDSC7HPX

Paper: PMC6800548
